Gene lists read by software from the paper's tables and supplementary files (Rummagene). Names were converted to human gene symbols, whatever the organism studied; row order is not kept.

Genes (5): GAPDH MYF5 MYL2 MYOD1 PAX7
Column: 41538_2025_605_MOESM1_ESM.docx-0-Gene_name

Paper: PMC12635065
